Paper: PMC5850854
Source: Rummagene, which extracts columns of genes from supplementary tables. Genes are given as human symbols even where the study used another organism, and not in the table's order.

Column: fcvm-05-00011.nxml--Animal_models
Caption: observed gene expression profile were identified. A list of these genes is displayed in **Table 5**  Significant upstream transcriptional regulators in the diabetic rat modelRABL6MAXHLXIFNL1MNTIFNGIFNA2PCDH11YSPDEFKIAA1524miR-29b-3p (and other miRNAs w/seed AGCACCA)CST5PTGS2SIRT1KITLGFOXO3NEDD9POU2F2
Genes (30): AKIP1, ALOX15, ANKRD23, APLN, CDC25B, COL6A1, COL8A1, CREG1, CXCL3, CYRIB, ELK3, EPN3, FHL1, FIBIN, FXYD3, KANK2, KLF9, MS4A6A, MYH6, MYH7, NPPA, NUPR1, PIK3IP1, PLXND1, PTP4A2, PTPN3, SFRP1, SIPA1L1, TRDN, WDR45

Column: fcvm-05-00011.nxml--SHHF
Genes (24): ACMSD, ADRA1D, ALAS2, ALOX15, APLN, CCN2, CCN5, COL8A1, EGR2, FHL1, FIBIN, GPRC5A, MYBPC2, MYH6, MYH7, NPPA, PDLIM5, POSTN, S100A8, S100A9, TGFB2, THBS4, TIMP1, TRDN

Column: fcvm-05-00011.nxml--Unnamed_5
Genes (173): ABAT, ABCC8, ABCG8, ACAA2, ACAT2, ADAM10, ADRA1B, ADRA1D, AKT1, ALDH1A1, ALDH1L1, ALOX15, AMY2B, APLN, APOBEC1, ARG1, ATP1A2, ATP1A4, ATP7A, AVPR2, BCL2L1, BMP2, BRCA1, CA4, CACNA1B, CACNA1S, CASP8, CAT, CAV1, CBLB, CCNB1, CCND1, CCND2, CD44, CD55, CDKN2B, CEBPD, CEL, CHRNA5, CHRNB1, CNR1, COL18A1, COL1A1, COL1A2, COL3A1, COL4A1, COL4A2, COL5A1, COL5A2, COL5A3, COL6A1, COL6A3, COL8A1, CPT1A, CRP, CST3, CTSK, CXCL12, CYP11A1, CYP2E1, CYP7B1, DECR1, DKK3, DPP4, DRD4, EIF2AK2, EIF4EBP1, EPHA4, FABP1, FABP5, FBN1, FBN2, FDFT1, FLNA, FYN, GAL, GAP43, GCKR, GDF15, GFM1, GLRB, GPD2, GPNMB, GUCY1A1, HADHA, HADHB, HBG2, HK2, HMGCL, HMGCR, HMGCS2, HOMER1, HP, HRH1, HSPA1L, HSPB1, HTR1D, ID1, IGF1, IGF1R, IGFBP3, IGFBP5, IL1R1, INSIG1, INSR, KCNAB3, KCNJ11, KCNK3, KCTD16, KLF10, KRAS, LEPR, LIMS1, LIPC, LRP8, MAGI3, MAOB, MEOX2, MGP, MS4A6A, MSTN, NEFH, NOS2, NOTCH4, NRAS, NTRK1, OLR1, OPRD1, OXCT1, PAK1, PECAM1, PIK3IP1, PKLR, PLPP3, POR, PPT2, PRKCA, PRKCB, PSMD8, PTGIS, QPCT, RAMP3, RET, S100A10, S100B, SERPINE2, SERPINF1, SET, SLC12A1, SLC12A3, SLC2A4, SLC9A1, SLCO2A1, SORL1, SOX2, SQSTM1, SSTR2, SSTR3, STAR, TANGO2, TGFBR3, TGM1, THBD, THRB, TIMP3, TLR7, TMEM116, TNNT2, TOP2A, TP53, TSPAN5, TUBA8, XDH

Column: fcvm-05-00011.nxml--Diabetes_1
Genes (17): AGER, ARSA, ARSB, C1S, CXCL16, DCX, LIG1, PDK1, PIK3IP1, POLB, PRNP, PSEN1, PTGS1, SNRNP70, SV2A, TUBA1C, UQCC2

Column: fcvm-05-00011.nxml--Upstream_Regulator
Genes (17): CIP2A, CST5, FOXO3, HLX, IFNA2, IFNG, IFNL1, KITLG, MAX, MNT, NEDD9, PCDH11Y, POU2F2, PTGS2, RABL6, SIRT1, SPDEF
